Source: Rummagene, which extracts columns of genes from supplementary tables. Genes are given as human symbols even where the study used another organism, and not in the table's order.

Genes (15): PSMD1, RPS13, RPS15, RPS16, RPS17, RPS18, RPS19, RPS20, RPS21, RPS23, RPS24, RPS25, RPS26, RPS27, RPS5
Column: 12904_2023_Article_1324.nxml--ID

Paper: PMC10726497
